Paper: PMC2774277
Source: Rummagene, which extracts columns of genes from supplementary tables. Genes are given as human symbols even where the study used another organism, and not in the table's order.

Column: pone.0007856.s004.xls-UP_E7-E5-Unnamed_2
Caption: are listed in tables 1– 3 (for complete list of regulated genes, see Supplementary **table S1**)  Full list of significantly regulated genes (>2-fold). The Excel file contains up- and down regulated genes for each developmental period compared: E5 vs. E7, E7 vs. E10 and E10 vs E14.(0.23 MB XLS)  Click here for additional data file
Genes (85): FBP1 SLC12A1 MOXD1 AKR1B10 COL5A2 SEMA3C SULT1C3 OLFML2B COL4A2 SGK1 CBY2 TNFSF10 LXN FHL5 ADGRF5 RASGEF1A GUCY1A2 ALDH1A3 PPDPFL MAT1A CMBL EPHB3 BLNK NEBL CDH8 TMT1A IPMK COL12A1 MYLK LYVE1 PECAM1 TAGLN GFPT2 MFAP5 F10 TCIM PTGER3 SEMA6D VWF HEY1 RAMP2 PID1 GSTA1 FLT4 GSTA3 APCDD1 ITGA6 SYTL2 PIK3R1 TMEM100 ITGA1 SLC16A2 NELL2 TLL1 FABP5 GAS6 SOX17 WFDC1 VLDLR MGP SGCE TM6SF1 TIMP3 RHAG PTGDS PPP1R17 ANO3 VEGFD SDC2 MMP23B SULT1E1 S100A11 EMP1 KRT15 KLF2 HSPA1A WFDC2 CST7 PDE3A RELN MC5R FAM20A PRPS2 FNDC1 CREM

Column: pone.0007856.s004.xls-DOWN_E5-E7-Unnamed_2
Genes (53): VRK1 BNC1 TTLL12 BORA ATP6V0D2 BMERB1 KIF2C APOO COL4A5 ALCAM NPM3 HSPH1 HPGD GTF2H5 NOLC1 CHODL BRI3BP TMX3 ATP6V1G3 LRRC42 SCIN GLUL B4GALT6 TMEM119 ASAP1 ALDH1A2 SF3B3 DPH6 PPIP5K2 NAA50 NDP MAP2K2 PRSS35 ST8SIA6 PODXL POP4 RSPO3 SSB CRHBP PITX2 TNFRSF19 TOX3 SFRP1 BANP AGRN COX11 GUCY2C CAPN8 HAND2 TSPAN8 NUDT5 HSPA9 TTK

Column: pone.0007856.s004.xls-UP_E7-E10-Unnamed_2
Genes (248): ARNT SIDT2 EFEMP1 TLR7 FGFR2 RNF11 MFGE8 CLCN3 TSC22D3 SHC1 FOXI1 CCNI TMEM184B CAMTA1 MICALL2 RAD9A MTO1 BORCS6 ACTN4 CRIM1 GPBP1L1 ABI3 LURAP1L PLEKHF2 PHF12 DHRS3 RHAG NFKBIA SLC36A1 PROS1 ADH1C PDK4 SMO GLA NBL1 KRT14 FLII SLC5A8 ANK2 FAM20C TUBB2A EPAS1 MMRN1 ARFIP2 NR1H3 SOX7 ARSJ EXOC8 MFAP5 EPCAM BTG2 NRBP2 RPSA TUBA1C SLC31A1 RNF10 C1QTNF7 KSR1 NFIA WSB2 MAP2K2 TMBIM1 FRRS1L PTP4A3 ZDHHC9 SLC39A8 DAG1 FGF12 CHMP4C RASL11A KAT2B EMP2 RBM14 KLF5 PROCR SNRNP200 MAP1LC3A SOCS3 EVPL PHYHIPL LIMD1 DNAJC14 CLU TSC22D1 SH3GL1 MSX1 TMOD4 SLC25A1 SCNN1B SLC5A9 RARRES1 FNBP4 SLC17A5 CTSD TRIT1 TRPC4AP PPP1R13B ST14 PPP2R1B CTSB NDOR1 MBD2 PTPRR LDB2 GAB1 SMOC2 CCNG2 RIN3 SOD3 SQSTM1 MYC TMEM87A ARHGEF12 GJB6 AHCYL1 IRF2 SVEP1 TRIM27 OGT CEBPB PLS3 FKBP8 PLPP1 CLASP2 YPEL2 B3GAT3 MARK3 PTGDS HAGHL FZD1 DUSP5 SLC22A23 TFRC SLC16A5 PHACTR4 KAT2A ITGA3 WBP4 FOXP2 SDC2 NOTCH2 ARRDC2 BAP1 KANK4 CDK19 RASSF7 RABGAP1 MGLL COL12A1 CITED4 EP300 TMEM106B TLN1 CSRNP1 RIPK4 SZRD1 FMN1 NCOA1 ATP11B ID3 GUCY1A1 ZDHHC5 USP48 MPRIP MMP15 MXI1 HNRNPK TPP1 SPINT1 CBFA2T3 TAB3 TAPBP CCR2 BSDC1 NEURL1 NT5C1B KIAA0319L CLEC3B SAT1 KMT2C TFPI2 MCL1 NAA30 DOP1B SERTAD2 VDR CAVIN1 TSPAN7 F3 PRCP NEBL PTPRF RALGDS HOXA3 NEFL PORCN CPA2 PDCD4 SPRED2 RFLNB EPHX2 SELENBP1 PDZK1IP1 CLDN3 CTSS PCMTD1 TRIO RELN ARAP2 DBNL BCAR1 PON2 SF3B4 MVP TMPRSS9 SLC16A2 BMP4 EGR1 SGPL1 PRPS2 TNNC1 UNC5B ARPC1B SLC4A2 BCL6 B4GALT2 KLC4 UBA7 WNT6 AKAP13 ENC1 ACVR1 UBOX5 SDE2 ARHGEF7 MXD1 NGEF EVL MYO10 SELENOP KCTD10 HAGH ADGRL3 TCP11L2 AUTS2 FGFBP1 MAPKAPK2 LMO7

Column: pone.0007856.s004.xls-DOWN_E7-E10-Unnamed_2
Genes (21): CENPL WDR77 COL4A2 UGCG GSTA1 GAS2 DCLRE1A OLFM1 LTF VEGFD MTIF2 SLC1A3 MCPH1 SREK1 KIF18A TPD52L1 IWS1 TSR1 MIS18A TRIP13 EPHA3

Column: pone.0007856.s004.xls-UP_E10-E14-Unnamed_2
Genes (86): ANXA1 ARHGEF3 TM6SF1 POF1B CAVIN1 JAM2 LMO7 CTSS PANX3 ATIC B2M TSC22D3 ATP13A4 CABLES1 KRT14 LOXL1 VEGFD MASP2 TUFT1 ST6GAL1 C3 PTGS2 ANO1 MAL2 LAMB2 CAMP AGR2 ELF3 GPRC5A ANXA8 FA2H TAPBP MMP3 SEMA3D RGS4 TMEM51 TGM4 PDCD4 FKBP5 NEU2 KRT23 PPL SIL1 S100A9 SLC6A6 GSN EVPL KRT15 COL17A1 VAV3 COL4A2 HEPH C1QB WFDC2 LGALS3 CD74 LHFPL5 RTN1 WNT5A COL14A1 TSPAN1 LAD1 NET1 HOPX TMBIM1 TNS1 TNFRSF6B C1QC TUBD1 P2RY6 GOLPH3L SLC17A9 FOXG1 SULT1B1 GPR87 CLDN3 TMEM229B ARRDC2 GGT1 CLEC3B UBTD1 CA2 AMOT EPS8L2 TOR4A APBB1IP

Column: pone.0007856.s004.xls-DOWN_E10-E14-Unnamed_2
Genes (154): ACTL6A NAF1 KDM2B TMEM200A SH3BP4 KPNA2 NUP58 PDIA3 TOMM70 IPO8 NEIL3 PXDN HNRNPA3 CENPP RIOX1 LMNB1 AURKA EVL TMPRSS9 CDC45 SNAPC5 PARVA PALS1 TERF1 ARHGAP11A CIP2A EXOSC3 TMEFF2 GATA5 COLEC12 FIBIN A2M TWIST1 FABP5 SH3GL3 CCNB2 PID1 SCAF4 BASP1 EGR1 KPNB1 GNG2 ERO1B CYCS NASP BRINP3 MYO10 PTP4A1 FGFR3 MCM6 MDK CIAO1 SNRPD3 CCNA2 CCN1 DAG1 RIN3 ECT2 NACA EPAS1 MSH6 ATP13A3 SRSF3 NCKAP1 SMARCAD1 PAPSS1 GRHL3 CUL5 METAP1 FBLN1 LAMA1 FSTL1 PTGFR KNTC1 EXOC5 STK39 CNDP2 EML4 FAM110B SHISA2 TUBB2B NUP50 SNAI2 BCLAF1 KMT5A MAD2L1 SFPQ LIMA1 PITX2 DNAAF5 RBBP4 EHBP1 E2F8 TMEM132C EPHA3 ESCO2 GNPTAB GNPAT JARID2 PREP SLC1A3 TMEM108 CKAP2 ATPAF1 COL11A1 ENOX1 PSMC3IP LSM6 SLC35B4 HBZ DACT2 HNRNPH3 NT5C3B TOP2A MELK PARVB UBA7 SACS KIF15 ADAMTS19 TKFC MYCN PTPN21 LIPG NAA50 SEMA3C BUB1B HBB CENPO UXS1 BIN1 DCAF13 CDCA3 DISP1 FAM120A HBG1 MAT1A LSP1 CHORDC1 GABRA5 ATAD3A ORC6 SF3B3 CDC7 DHCR7 PNN WDFY2 HS2ST1 DPY19L1 COTL1 DTL CUL1 HMGB2 NUF2

Column: pone.0007856.s005.xls-Supplementary_table_2-Unnamed_2
Caption: method assigned a high quality prediction for about 77.55% of the regulated genes (Supplementary **table S2**)  Ortholog identification process. This table contains the ortholog screening process for all probes for which significant changes have been found using the SAM analysis.(0.29 MB XLS)  Click here for additional data file
Genes (733): METAP1 ALDH1A2 RABGAP1 POP4 GTF2H5 CSRNP1 ENOX1 SOX17 F3 EP300 ARHGAP32 KCTD10 PNN UBOX5 SLC35B4 FMO3 TMEM119 SCNN1B ADIRF CMTM3 SMOC2 COL24A1 RASSF8 CSDE1 WNT5A KSR1 ANKRD40 GMFB SNAPC5 SLC16A5 FHL5 MRNIP SLC5A8 TERF1 SNAI2 PLAC8 LIPG RARRES1 AURKA GSPT1 SLC6A8 GBP2 EMP2 DPY19L1 MXD1 NT5C3B PTPRR ARF5 MTSS1 STK39 ANK2 TIMP3 HNRNPK NHERF4 PODXL LIMA1 HEPACAM SERTAD2 PECAM1 HNRNPA1 TAGLN E2F8 SELENOP MARCKS CPNE1 GSTT1 MUC5B SEMA3C PTPN21 SFPQ PPL CBY2 ATAD3A SOX7 RIOX1 ANG C1orf115 WFDC1 CCN1 HAGH COL5A2 PREP TRIM7 SIDT2 CCNA2 IL17RC B4GALT6 NEFL LAMB2 AHCYL1 SRGN TNS1 ZFAND5 SGK1 SREK1 MYH1 TMEM200A CA2 ORC6 NCKAP1 BCLAF1 BORA ADH1B MPRIP PTGS2 GABRA5 SLC22A23 CCNI PIEZO1 P2RY6 OCLN JARID2 PTGER3 DISP1 CCNG2 PPDPF CDCA3 NEBL MAP2K2 TSC22D3 MAOA NUGGC NOLC1 MBD2 TCIM EHBP1 TRIP13 TMEM51 PARP14 CES1 PPP1R17 MELK MVP FGF12 PTPRF CLEC3B TPP1 EPAS1 CST7 TRPC4AP SULT1C4 CHORDC1 LDB2 ATP11B ELF3 NET1 PANX3 COL11A1 NRBP1 TNFRSF6B FZD1 GNG2 HSPA9 WDR77 TMEFF2 ACTL6A SOS1 RHCE POF1B SDE2 GUCY2C NELL2 ACVR1 TRIM3 CCPG1 TFPI2 KNTC1 ATP13A4 MARK3 GPBP1L1 LYVE1 SEMA6D CLASP2 SACK1D PSMC3IP UXS1 PALS1 EPHB3 CYP1A1 DPH6 TSPAN1 ARHGEF3 TOR4A CEBPB HES5 CNOT6 HNRNPA2B1 CENPO LBH MR1 NATD1 TMEM106B AGR2 SOCS3 RTN1 TLR2 CLU USP48 GAS2 CRIM1 MAP1LC3A HBE1 ELOVL6 ARHGAP11A SCAF4 GGT1 CDK19 NR1H3 CDH3 BCL11A GOLPH3L S100A11 WNT6 SPINK6 EPHA3 FAM110B EVL TTLL12 TWIST1 PTGFR HINT1 PHACTR4 MMP15 SLC4A2 YRDC AKAP13 CLCN3 ST14 TMOD4 NAA50 CPA2 NBL1 FRRS1L EIF1AY SLC39A8 MYC BNC1 FOXP2 RELN SLC25A1 ARFIP2 HMGB2 BRI3BP MXI1 GSTA1 TGM4 NDP SLC12A1 EMP1 PRCP LY6E TMEM87A CYCS LHFPL5 KRT16 KPNA2 IWS1 RGS4 FIBIN BLNK CABLES1 MIS18A RNF10 LAD1 TPD52L1 PPP1R13B FA2H SF3B3 FLT4 CAPN8 GPR137B DOP1B EDIL3 SLC5A9 HERC2 GSE1 QPCTL MSL1 GATA5 HNRNPM PTGDS MFAP5 TUBB2B TOP2A DNAAF5 COL12A1 TBC1D9 ADGRF5 EXOC8 HNRNPH3 SMO DBNL TMT1A FSTL1 PLCE1 OLFM1 LURAP1L TLR7 COTL1 KANK3 ID3 PTP4A1 SPTB DHCR7 FBXL3 CTSS KRT15 NOTCH2 HPGD NCOA1 MGP CMBL CHODL FIRRM RASGEF1A BCAR1 AKR1B10 ALDH1A3 DNAJC14 KRT14 MOXD1 TMEM132C RPS6KB2 TCP11L2 COL4A5 GCDH WFDC3 KAT2A LIMS1 KIF15 COX11 FNBP4 GLUL TRIT1 SVEP1 SLC36A1 DCAF13 GUCY1A2 ZDHHC9 AMT VEGFD GPR87 OLFML2B NFIA GUCA2B KLC1 ATP12A LOXL1 EXOC5 MICALL2 MCPH1 SPINT1 CTSD TRIO TMEM100 LMO7 KIF20A MMP3 HOXA3 BCAS1 PDLIM5 RIPOR1 ACTN4 RNF19B KRT3 TNNC1 DACT2 EPHX2 SHC1 KIF2C HBZ CIAO1 CSAD PROCR COL17A1 SHISA2 HEG1 ZDHHC5 BSDC1 LSP1 SLC6A6 ATP6V1G3 KAT2B NPM3 PPDPFL ATP6V0D1 RSPO3 SIL1 MYCN SLC31A1 TSPAN7 PARVA MYO10 PDZK1IP1 CRHBP PID1 MASP2 C1QC TAPBP PARVB EGR1 CBFA2T3 PHYHIPL TNFRSF19 SYTL2 ATPAF1 SAT1 ELAPOR2 BRINP3 GFPT2 FAM20A RBM14 C3 JAM2 CITED2 FGFBP1 OGDH RASL11A EXOSC3 LSM6 PDIA3 DCTN2 WDFY2 PON2 KLF2 GRHL3 ADAMTS19 MTCL1 NUDT5 PITX2 DCK AGRN FBLN1 RIOX2 SEPHS1 ARNT MMP23B RIN3 SFR1 HLA-A VOPP1 CA9 TFRC ST6GAL1 SELENBP1 SFRP1 SF3B4 PLS3 B2M LAMA1 MGLL CTSK TMEM45B FNDC1 BMERB1 MCM6 NACA PPP2R1A IPO8 CLDN3 COL4A2 GNPAT NGEF CLIC2 FBXO32 SDC2 APOO ANXA8L1 ECT2 PROS1 F10 UBTD1 TTK PAPSS1 GAS6 RBBP4 TMEM229B FOLR1 KLF5 MYLK MSH6 HEY1 IRF2 B4GALT2 TUBB BMP4 S100B CHMP4C KIF18A SLC7A5 TM6SF1 DNAJB2 MAL2 GSN PHF12 APBB1IP MAT1A PPIP5K2 NUP50 OGT TUBD1 HSPG2 NEIL3 FLII GATA1 LIMD1 SPRED2 WSB2 IPMK KRT6C SEMA3D PRPS2 ADAM28 PDK4 ETS1 MTIF2 KANK4 BRD2 CAMP CD74 NEURL1 HAND2 NUF2 TBC1D24 CA3 PTP4A3 C1QB TBCK DHRS3 GNPTAB RIPK4 GLA TMEM184B FAM20C MRPS6 GAB1 MGAM PRSS35 NFKBIA APCDD1 GSTM4 BANP ASS1 VRK1 RHOU SZRD1 FAM120A BCL6 PCMTD1 RALGDS RNF11 FGFR3 RHAG HS2ST1 UGCG ERO1B HSPA2 BAP1 CREM HAGHL VNN2 FKBP5 DAG1 SNRNP200 CAMTA1 OTULINL ITGA3 SPINK5 HSPD1 CHPF2 ARHGEF12 LTF CDC7 VDR ST8SIA6 AMOT NASP VWF SCIN SULT1B1 RFLNB VAV3 PIK3R1 TMEM108 NEU2 CIP2A ITGA1 SLC16A2 TMPRSS9 ARPC1B HEPH SRSF3 CLEC2D ANO3 NDOR1 EVPL TSPAN8 DUSP5 DTL LGALS3 A2M NUP58 CTSB FKBP8 MSX1 ARAP2 ERLIN1 FGFR2 CCNB2 GPRC5A ESCO2 PTPRM HOPX OSBP ENC1 RPSA KIAA0319L TMBIM1 TUBA1A FOXI1 ITGA6 ABI3 FAAP24 ANXA1 SLC52A3 MC5R KRT23 ARRDC2 LRRC42 HLA-DRB1 KMT5A CENPL SACS TUFT1 CAVIN1 TWF2 TLL1 CDC45 BASP1 BORCS6 NAA30 CDH8 EFEMP1 CKAP2 PLPP1 TOX3 BTG2 MTO1 KMT2C ALCAM BUB1B ATIC SH3GL1 SGCE EPCAM RGCC YPEL2 ADH1C SMARCAD1 KRT10 COLEC12 SOD3 TAB3 TSC22D1 AUTS2 CLTB HMG20B PDCD4 SNRPD3 MAPKAPK2 GUCY1A1 TSR1 CYP3A4 BAK1 MMRN1 UNC5B C1QTNF7 GJB6 CDKN1A ADGRL3 TNFSF10 SGPL1 H2BC21 LMNB1 HSPH1 SH3BP4 ASAP1 MCL1 CENPP SLC17A9 SSB PTTG1IP TLN1 PXDN TOMM70 KNSTRN LCN15 MDK PDE3A DCLRE1A SULT1E1 TMX3 PPP6R3 LXN NAF1 UBALD1 SLC17A5 EML4 SH3GL3 FMN1 VLDLR BIN1 ATP13A3 SDR42E1 WBP4 COL14A1 ARSJ CNDP2 FBXW7 RAMP2 PLEKHF2 TRIM27 KDM2B MAD2L1 CUL5 ANO1 EPS8L2 NT5C1A CUL1 FBP1 SQSTM1 SLC1A3 RAD9A

Column: pone.0007856.s005.xls-Supplementary_table_2-Unnamed_5
Genes (952): UBE2N PLRG1 TRIP13 VOPP1 PTP4A3 CPA2 PTTG1IP SF3B3 WNT5A MFAP5 UBB TOB2 ZFAND5 ZBTB49 WDFY2 TMEM229B FIBIN TAGLN NDUFC2 CUL1 EXOSC3 TNS1 WSB2 TMEM184B DCK RIN3 MARCKS TMEM68 SELENOO CLEC2D POP4 FOXI1 PDE3A KANK4 HMGB2 SCN2A PLEKHH2 SDR42E1 NEIL3 AP4B1 LIPG SLC25A13 LMOD2 TSPAN8 TMEM200A ELP3 SMARCAD1 PDE8A GSE1 DTL EFEMP1 NUF2 MVP PTP4A1 HOXA3 COL20A1 TMEM100 CCDC81 RPL6 NARF PARVA RFLNB ELAPOR2 CST7 VRK1 GATA5 GALK1 SLC5A8 KIAA0319L FAAP24 RAD9A IWS1 CNOT6 MOXD1 ETFA SULT1C4 BRI3BP ATP12A ARHGEF3 NAALAD2 TMEM87A NUP188 KAT2A DNAJB2 MSMB DNAAF5 SLC25A1 PDZK1IP1 HPCAL1 NEBL WBP4 PPP1R17 NATD1 VNN1 RAMP2 GUCY2C MR1 F3 PLS3 TERF1 UNC5B ENC1 RPL36 B4GALNT4 HS2ST1 AREG MPRIP TWIST2 NAPB MGAT5 ATP13A3 CUL5 RBM6 SAMD12 NCF4 C3 HSPH1 NKAP RASL11A RGS5 PIK3R1 DHX29 KLF6 WDR77 APCDD1 KLHL6 CLU TSC22D3 CDK19 PDCD4 BNC1 PAK2 CMTM3 SPINK6 TLL1 CEBPB MDK TAPBP LTF SEMA3C GABARAPL1 PIEZO1 FOXP2 PDIA3 VAV3 RGS4 ARNT PLAC8 PSMC3IP GLA NPM3 SYTL2 TUBA4A NR1H3 AMOT KLHL24 TWIST1 HBZ YBX1 APIP PCDH10 DBNL PROCR PTGS2 CTSK MYL4 TLR7 FBXO32 ERLIN1 TAF15 LPAR4 MTIF2 VASH2 DAG1 PKD2 EMP2 CREB3L2 KAT2B ARHGAP20 KIAA1671 GAB1 NPY PDE1C DHCR7 HEPACAM LYVE1 RASGEF1A CMBL RAB17 SNRPD3 L1CAM SIL1 RNF220 NUGGC RBM14 TP53INP1 INO80 TGM4 LURAP1L NDP CDCA3 BSDC1 HSPD1 TNIK PRPS2 SF3B4 SEMA3D LRIG1 BANF1 TTC21B NELL2 GGA3 GRIA4 KNSTRN KRT15 AURKA LY6E TNFRSF6B VDR PRDM15 MCM6 DAPK1 CDC25A PXDN UBALD1 CIAO1 CD99 SMO NEURL1 RHCE HNRNPM CCN1 PDK4 PPP3R1 GPR87 SERINC1 CTSD LXN LAMB2 CCNA2 TPP1 PGRMC1 RPUSD4 PDIA5 MAP2K2 TUBB3 HSPG2 A2M SLC17A5 SDE2 SAT1 FLII BTG2 EXOC8 HNRNPH3 SETMAR GNPAT CCNG2 FAM78B NAA30 ATP6V1G3 CENPO WFDC3 DACT2 FGFR2 DCAF13 MACROH2A1 ITGA3 GUCY1A2 ADAM18 ANGPTL2 TMT1A CSRNP1 SQSTM1 LGALS3 TRERF1 IGDCC3 COL4A2 TTK PODXL MAPRE1 CCPG1 C1orf115 MAN1A2 PTPRR MC5R FTSJ3 NRBP1 CCNB2 BDH1 TNNC1 RBBP4 CAMKK2 SACS FYB2 BMP4 EPAS1 ZNF511 CIAO3 HSPA2 CAPN8 FBP1 PPP2R1A HAND2 EHMT1 TRIM3 POLRMT ABI3 EPHA3 RIC8A ELF3 GCDH BCL6 NAA50 PCMTD1 KRT14 CLEC3B RIOX1 SLC39A8 FGFR3 LIMA1 GGT1 SOCS3 GMFB ZYG11B XRCC4 MYLK ATP6V0D1 GRHL3 CLDN3 RNF10 CAMP NT5C3B ZFPM2 CEBPA HERC2 BAK1 FRRS1L FBXW7 BLNK PPP2R5E TLNRD1 TMEM51 SLC16A2 ACVR1 PRB1 ERO1B COL17A1 PON2 ARF5 DHRS3 ENOX1 CROCC FZD1 COLEC12 EHBP1 SLC22A23 MAD2L1 KRT10 PPP1R12A SVEP1 NASP STK10 JAK3 MSANTD3 TMEFF2 CNBP CBY2 TGFBI HK2 THOP1 RTN1 ELOVL6 TUFT1 BCAS1 ZFPM1 STIM2 NOMO1 NAF1 PTPN21 UNC79 ARSJ EYA1 GABRA5 KIF18A TUBB CDC45 ANXA8L1 RPS6KB2 AUTS2 RELN MCL1 PNISR ERC1 OLFML2B HLF KLHDC10 CRIM1 HOXB4 NUP58 PID1 GSTT1 FMO3 G6PC2 GLCCI1 RCC2 CIP2A WFDC1 GPATCH2 CENPP EP300 FBXL3 ANO3 UBOX5 LIMS1 DEPDC5 COL2A1 TMEM106B PPDPF ANK2 EIF1AY IGF1R DCLRE1A CLGN JARID2 BASP1 COL12A1 IFITM5 TTLL12 BCLAF1 ID3 TLN1 CSTF3 EPCAM CES1 SLC41A2 CYP1A1 PHF12 POLG KCTD10 KRT16 TMEM119 GLUL DPY19L1 CCDC43 TOMM70 SHISA2 EPHX2 GUCY1A1 IPO8 HAGHL BAAT RABGAP1 PDLIM5 ITGA1 CAVIN1 YRDC KRTAP13-2 PALS1 TNFRSF19 ECT2 TSPAN7 FAT1 DISP1 EVPL CRHBP KIF26A SLC36A1 CKAP2 BORCS6 MXD1 MUC5B LMNB1 FGFBP1 BUB1B TBCK PPP1R13B DLAT SOD3 SREK1 BRINP3 CA2 LRRC42 COPS2 TNIP3 FOLR1 ARAP2 TTC39B TMEM45B AP1S2 CTSS SLC31A1 KSR1 AGRN SCIN RBM12 CENPL SERTAD2 BCAR1 EPHB3 SDC2 PPL TOX3 NFIA GATA1 NOLC1 APOO SLC16A5 PNN LRP3 WNT6 MAT1A MFN2 AMT TMX3 KRT3 ST14 TLR2 HEY1 TCIM PTGDS GATA2 RARS2 CHPF2 POF1B E2F8 MTO1 NSMCE3 JAM2 SHF PASD1 C1QB KRTAP19-1 KLF5 FAM20A MARK3 PLEKHF2 BRD2 LAD1 ARHGAP32 REV3L PLCZ1 CYP21A2 RARRES1 PLCE1 GAS2 BAP1 TM6SF1 CNN2 PPP6R3 CD163 SRGN MRNIP MSL1 KPNA2 KAT7 TGFB3 SOX7 GPRC5A MASP2 SGCE HTATSF1 NGEF HMX1 PPIP5K2 MSX1 NUP50 TMEM132C CAPN3 HNRNPA2B1 PRSS35 GNPTAB SRRM2 HEG1 CA9 ITGB6 F10 MYOF HINT1 HPGD HNRNPK DPP4 ADGRB2 SGPL1 LARP6 ANKRD11 KLC1 NOTCH2 MTCL1 TOR4A GOLPH3L CENPT CDC7 SLC35D4 FKBP8 ZBTB14 SLC22A5 CYP3A4 NRXN1 B4GALT2 PDE4DIP SDR16C5 DPH6 GAS6 LSP1 ZBTB18 SRSF3 ALDH1A3 TFPI2 KRT23 NEU2 RAB33A METTL9 PAPSS1 COL14A1 BCL11A TSPAN1 UBN2 COL4A5 SLC52A3 TMOD4 ATPAF1 MYCN KRT6C LZIC CLASP2 ZDHHC9 OSBP2 MMP9 ANKRD40 MIS18A MCPH1 FASN TAB3 S100B FBLN1 PIP4K2B SOX17 SPINK5 B3GAT2 TSR1 NCKAP1 PARP14 SLC17A9 ATAD3A C10orf90 MAP1LC3A IPMK RSPO3 PEX7 FAM120A RHAG DCTN2 ACTN4 VWF CSAD PREP HBE1 MGAT3 SULT1B1 ARHGAP11A FHL5 VLDLR VCAN DNAJC14 CCNI COL5A2 RNF11 GNG2 FIRRM CRIP2 SHC1 SLC31A2 NET1 MXI1 UBR4 LBH SEMA6D B4GALT6 OGT NFKBIZ SH3BP4 CHST12 PHACTR4 BAHD1 PHYHIPL PTGFR PROS1 GJB6 KMT5A TFRC RDH5 BORA U2SURP SFPQ FAM110B MICALL2 GPR137B CA3 KANK3 LHFPL5 RAB3GAP1 STK39 SLC1A3 TUBB2B TRIT1 NR6A1 MAPKAPK2 CYP2J2 TXLNA SZRD1 IRF2 SCNN1A ZDHHC5 ADGRL3 TSC22D1 SLC6A6 TRIO TMEM108 DLX6 RIOX2 CD74 SGK1 STIM1 CLTB ARHGEF12 HOPX SSTR3 COL24A1 SLC7A5 UBE2R2 USP48 ADAM28 EML4 LTBP2 EXOC5 CAP2 TNFSF10 CITED2 CDH8 GSPT1 BMERB1 ANXA1 EVL SLC5A9 SEC16B ADIRF KNTC1 EEIG1 RILP FSTL1 TMPRSS9 SELENBP1 SCAF4 ADAMTS19 SMOC2 ARRDC2 FNBP4 RUMY1 DSP GPBP1L1 KLF2 TOP2A RNF111 MMRN1 EGR1 GTF2H5 RIPOR1 MBD2 KDM2B SNRNP200 AKR1B10 NKX2-5 MAL2 TNRC6B LMO7 MGLL PHACTR1 RALGDS MYO10 EMP1 RASSF1 NUDT5 ORC6 CHORDC1 ARFIP2 DUSP5 CSDE1 COL11A1 CHODL PTPRM SLIT1 INPP5D GFPT2 FNDC1 CBFA2T3 BTG1 BIN1 TMBIM1 TRIM27 COL18A1 LGR4 VEGFD RIPK4 VPS26C SACK1D MRPL51 MYH1 SYNE1 MSH6 CTSV SFRP1 SNAPC5 ANO1 CNDP2 CLCN3 MMP3 CDKN1A HES5 NOVA1 OGDH KIF2C METAP1 PITX2 CCNYL1 SRRM1 RASSF8 NCOA1 FGF12 FKBP5 C1QTNF7 MAOA GSTM4 CREM LAMA1 SH3GL1 SPINT1 ACTL6A SEPHS1 ELK3 TRPC4AP HEPH NDOR1 ATP13A4 NT5C1A TULP4 RND3 NEFL TSLIG2 H2BC21 DDX19B LSM6 LOXL1 ASS1 AKAP13 SLC6A8 NHS BAG5 SFR1 ENTREP1 FA2H SELENOP LIX1 PTPRF TBC1D24 ZNF644 DENND6B ATP2A2 CHMP4C ALDH1A2 S100A11 GLT1D1 SNAI2 SLC4A2 PTEN PECAM1 NFKBIA C1QC TIMP3 ADH1B BMP7 TRIM7 UXS1 NUDT16L1 SCNN1B UGCG PCCA SLC12A1 RFX4 TMEM158 ZNF821 TBC1D9 CDH11 PLPP1 FAM20C MTSS1 SMARCA1 CDH1 EPS8L2 GUCA2B CABLES1 RNF19B ATIC ESCO2 GSN MPZL1 FZD7 LCN15 ARPC1B PRCP YPEL2 PDE4A COTL1 SPRED2 ANG HMG20B PANX3 ATP11B HSPA9 ASAP1 GSTA1 LIMD1 MRPS6 OTUB1 KIF20A TLE4 PRPS1 KMT2C SULT1E1 GBP2 MGP AGR2 CUL2 TTN MELK PARVB OCLN HNRNPA3 RAPGEF4 SIDT2 QPCTL SH3GL3 RHOU CLIC2 NBL1 TWF2 ASB18 FHAD1 ALCAM UBTD1 DOP1B AHCYL1

Column: pone.0007856.s005.xls-Supplementary_table_2-Unnamed_8
Genes (635): LXN MXD1 CREM HNRNPK SYTL2 ANO1 CA9 SPRED2 ABCB8 CLEC2D RASSF1 MTO1 SVEP1 TUBB2B SEMA6D RASSF7 CKAP2 TSR1 LGALS3 ARFIP2 CALR FKBP8 MSH6 SQSTM1 FA2H PPIP5K2 FSTL1 PPP6R3 SLC17A9 BORCS6 SFR1 HBZ CHODL DHRS3 PCMTD1 MBD2 CDC7 DCK EPHX2 SULT1C4 ARHGEF3 TSPAN8 GUCY2C TRIM3 SOCS3 SHC1 LAMTOR4 THEM4 FKBP5 RIPK4 ADH1C ANXA1 MDK TMEM108 BCLAF1 KIAA0319L LMO7 AKR1B10 RNASEK MSMB FAAP24 KRT3 GSE1 SLC31A1 DAG1 PLBD2 PLEKHF2 SLC1A3 TOP2A RAPGEF5 FLII CUL1 MSX1 KRT23 KIF26B EXOSC3 FBLN1 RNASE4 ELOVL6 PHF12 TLL1 DTL CD74 PITX2 ACTN4 GJB6 MVP FMO3 MTSS1 PRPS2 RAB34 HOXA3 MINDY1 BASP1 GOLPH3L FOXI1 SAT1 SLC4A2 PRPF31 EPAS1 KAT2A MUC5B WDFY2 CA3 EGR1 KDM2B NLRX1 CHD3 SIDT2 VAV3 TSC22D3 TNIP1 CSRNP1 NT5C3B ESCO2 KPNB1 TMOD4 FIBIN TRIT1 CUL5 CDCA3 CMTM3 FAM110B F3 GSPT1 CHMP4C NDOR1 SZRD1 GNPTAB PORCN BUB1B OCLN DBNL GNPAT CYC1 CYP3A4 KLC1 C1QC TGFB1 FBP1 MYCN FOLR1 RNF10 SLC12A1 CTSS SGK1 CENPP CST7 COTL1 S100A4 PARVA ARF5 FGF12 FAM120A CRIM1 QPCTL FAM20A NASP FBXW7 TBCK ZNF628 BORA PDZK1IP1 TRIM27 SACS SHISA2 OGDH VLDLR S100A11 OLFML2B NAA30 TSC22D1 NAF1 ERO1B JAM2 ALDH1A2 HEXIM1 HNRNPM UBE2C MRPS6 NELL2 SIL1 KMT2C EIF1AY HMG20B AAAS CAP1 TAGLN SULT1B1 TMT1A KSR1 TPP1 PLPP1 YIF1B MAPRE3 KNSTRN HAGHL PLAC8 CAMP GSTT1 TRIP13 MELK BCL6 SELENOP ARHGEF12 FGFBP1 LSM6 LIMD1 EEIG1 BLNK GSTA1 BANP GNG2 KANK3 CRIP2 ELAPOR2 COL11A1 KCTD10 PPDPF TWF2 TAB3 SDC2 NUF2 PTP4A1 SERTAD2 SCAF4 CLDN3 ATP11B EIF4B HNRNPA3 DPH6 SMO TIMP3 GSTM4 SHE FRRS1L MSL1 DNAJB2 GPR137B NUP58 BAP1 SLC6A8 AMOT NUGGC LSP1 BCL7B HSPA9 NFKBIA PALS1 SH3GL3 HBE1 GRHL3 CAPN8 NOLC1 FBXO32 OGT RNF11 TMEM51 GLB1L2 NEURL1 NEU2 TMEM132C GTF2IRD1 HS2ST1 GFPT2 SPINK5 PSMC3IP RGS4 SEMA3C AP1S1 TUBB ADGRL2 AUTS2 DISP1 ARPC1B MCPH1 EVPL SLC52A3 TMEM45B PROCR POP4 BRINP3 GCDH LAMA1 CACTIN DNAJC14 RARRES1 KIF2C SLC5A8 CCNYL1 RALGDS IPO8 PIEZO1 TAPBP CCNI F10 NCKAP1 SLC16A5 FIRRM PANX3 UBTD1 CYP1A1 GAS6 RAMP2 ECT2 CEBPD WNT6 MASP2 PDCD4 COL14A1 SNRNP200 ARSJ GPR87 ATIC SEMA3D SDE2 SULT1E1 CLU LURAP1L CDH1 CLIC2 RHAG CEBPB KMT5A CSAD ARRDC2 MAOA LRRC42 SF3B4 NUDT5 ITGA3 TERB1 YRDC HOPX CREG1 VWF ITGB4 C1QB S100B AMT PTPRM WNT5A SFRP1 TNS1 MCL1 MAT1A TM6SF1 NOTCH2 ENC1 OTULIN FZD1 TMEM100 RBMX2 CCDC85A SRGN MC5R NEFL TOMM70 RASL11A MPRIP BMP4 HSPD1 MMRN1 SLC39A8 WSB2 DCAF13 ALDH1A3 CMBL VEGFD MTCL1 JARID2 SNAI2 NR1H3 UBL5 TNNC1 RIOX2 KLF12 CCPG1 E2F8 RTN1 RPS6KB2 MGP EXOSC5 LTF FOXP2 KRT14 MOXD1 SPTB PON2 DNAAF5 CDC42SE1 TWIST1 PTGDS CAVIN1 EML4 TLN1 TOR4A ORC6 GABRA5 CTSD FGFR3 KNTC1 LIMA1 CCN1 VOPP1 CITED2 TMEFF2 LHFPL5 GATA1 MRNIP TFPI2 RIOX1 TMBIM1 ASS1 NUP50 UXS1 GATA5 CES1 CLEC3B ATP12A GLUL ARAP2 ANO3 GTF2H5 SMARCAD1 MARK3 MAD2L1 CDC25B TBC1D9 KIF18A ATP13A4 NPM3 HAND2 CNOT6 PPM1G SOD3 CTDNEP1 ADIRF ZDHHC9 PAPSS1 MYH1 SACK1D KLF2 MYO10 FNBP4 PEBP4 TCIM PXDN HMGB2 PHYHIPL ITGA1 TLR7 SRSF3 EXOC5 VNN1 STIP1 ATP6V1G3 CCNA2 DACT2 HPGD MTIF2 A2M RFLNB HELT LIMS1 EPHA3 LMNB1 TNFRSF19 BMERB1 EVL C1QTNF7 NT5C1A SGCE ATPAF1 ACTL6A NHS BRD2 MIS18A SF3B3 CIAO1 MMP15 EP300 TMPRSS9 OSBP CPA2 MMP3 PTGS2 ASAP1 NCOA1 GPX3 SPINT1 CNDP2 AURKA SELENBP1 PDE3A IL17RC METAP1 H2BC21 PTPN21 PDE12 CHIA CA2 DCTN2 PDIA3 MON1B SREK1 CLASP2 PNN GPBP1L1 NRBP2 RBM14 SLC17A5 CIP2A EXOC8 KANSL2 GBP2 TFRC TGM4 GUCY1A1 CHORDC1 MYLK KAT5 GABARAP LY6E BIN1 NDP GSN ADGRL3 ID3 COPZ1 TLR2 LYVE1 ATAD3A TMBIM6 MCM6 PTGFR CDK19 HSD17B8 PPP1R13B CBY2 HLA-A CYBA RAD9A VDR KIF20A AGRN C3 ADAM28 TRIO TUBA1A RBBP4 SOX17 DPY19L1 APOO TRPC4AP DCLRE1A SFPQ CHPF2 HNRNPH3 CLTB PRSS35 MARCKS TLE5 SCNN1B GMFB KLF5 AHCYL1 USP48 IWS1 NET1 SNRPD3 IRF2 TTLL12 NAA50 CCNB2 NEIL3 OTUB1 BSDC1 TERF1 FILIP1L DCP2 SOS1 RPS9 PARP14 GUCA2B SLC22A23 PREP ARHGAP11A PECAM1 ADAMTS19 HLA-DRB1 SH3BP4 WFDC1 WDR13 UBOX5 COL17A1 NBL1 ARNT SMPD1 EHBP1 CDKN1A SNAPC5 HSPH1 TNFRSF6B NAPA TLN2 KPNA2 FHL5 COLEC12 PLS3 CENPL CTSK ATP6V0D1 UBB ACVR1 WFDC2 LAMB2 RHCE ALCAM NEBL TMX3 HEG1 NFIA TTK COL12A1 TSPAN1 FNDC1 VRK1 PPL RIN3 MYL6 ZDHHC5 RSPO3 PPP2R1A HEPACAM

Column: pone.0007856.s005.xls-Supplementary_table_2-Unnamed_11
Genes (788): HAND2 CA9 CCNG2 OLFM1 CAP1 FHL5 NEU2 CTSD CEBPD LAMA1 KPNB1 P2RY6 ADIRF SPRED2 ACTN4 TNIP1 MAPKAPK2 WDFY2 UBOX5 TRIT1 UBB ID3 AUTS2 PARVB CIAO1 KMT5A TPP1 BANP PREP TNFRSF6B DCTN2 CBY2 PDLIM5 MR1 SHE PROCR SSB MUC5B HNRNPA1 CRHBP NFKBIA MAL2 EXOC8 UGCG FZD1 CA2 NUGGC DUSP5 CDC7 RAPGEF5 LIMA1 CENPO OTULINL CCPG1 ELAPOR2 MMP15 RAB33A KIF26B PRSS35 PANX3 DISP1 ANXA8L1 CLCN3 H2BC21 HLA-A CDH8 TTK MFAP5 LIPG MON1B EIF4B PTPRF ATP12A PTGS2 LURAP1L CYP3A4 KANSL2 SLC6A8 MVP SPINT1 MAT1A GGT1 DCAF13 SDE2 OTUB1 HMG20B HOPX KANK4 ADAM28 ITGA3 NEBL TSPAN8 TMEM100 COL4A2 CHMP4C BASP1 MPRIP MELK DBNL MBD2 APCDD1 SPTB WDR77 RIPOR1 NFIA MTSS1 CAPN8 PIEZO1 NUP50 STK39 GBP2 TMEM108 RIPK4 SZRD1 LBH CREM HEPACAM DACT2 HSPA9 DNAJB2 PTPN21 ERO1B S100B PROS1 BMERB1 C1QC APOO TSPAN7 MARK3 SLC39A8 SCAF4 MINDY1 F3 CYP1A1 ARFIP2 MXD1 BCL6 KAT5 COTL1 GLB1L2 MYL6 ZDHHC9 LGALS3 PPL RPL36 MMP3 HSD17B8 SNAPC5 RASSF7 CUL1 TSC22D3 TMEM119 KCTD10 ELF3 CAMTA1 EFEMP1 TWF2 COPZ1 PLS3 PORCN TOP2A ALCAM SFRP1 PHACTR4 PDIA3 CACTIN CHORDC1 C3 AAAS MXI1 SLC16A5 ATPAF1 RABGAP1 PID1 ACVR1 GTF2IRD1 GSTM4 CAMP EVL KIF20A DHRS3 MRPS6 B4GALT2 LMNB1 SOX17 EPAS1 LIMD1 CBFA2T3 WFDC2 LMO7 ATP13A4 NCKAP1 RBBP4 WBP4 VWF FLT4 NASP TLN1 NOLC1 TMX3 UXS1 TLR2 HLA-DRB1 KLC1 PCMTD1 ATP6V1G3 CMTM3 CTDNEP1 RAD9A NHS UBE2C SNRPD3 RPS9 SYTL2 PDE12 RHOU PPDPF TUBB GPBP1L1 DOP1B SELENBP1 GABARAP SF3B4 SLC17A9 RELN RARRES1 PLEKHF2 TAB3 ALDH1A2 TFRC RIOX2 KSR1 SULT1E1 EPS8L2 COL11A1 MMP23B LAMTOR4 FAM110B SGPL1 TRIM27 NDP ANO1 TAPBP ABCB8 TBC1D9 CDC45 LRRC42 PHF12 SPINK6 RSPO3 TGFB1 FBP1 AMT FBLN1 EXOSC3 PITX2 EXOC5 MSH6 FA2H TNNC1 ST6GAL1 RNF10 TMEM229B VLDLR ARHGEF12 CNDP2 PHYHIPL LYVE1 CCN1 TMEFF2 AKR1B10 CHD3 SELENOP TMEM106B SOCS3 HNRNPM CHODL BNC1 FAM120A TSR1 CYBA APBB1IP PTGER3 SMOC2 NEIL3 MSMB GOLPH3L CALR RIN3 GMFB BLNK NT5C1A KAT2B EML4 CCNI SLC52A3 FMN1 SRSF3 TNS1 UBALD1 BORCS6 WNT5A GNG2 MAOA CCDC85A OSBP2 EPHB3 SOX7 CYC1 TMEM200A SLC1A3 KRT14 C1QB COL14A1 SMO BCLAF1 CA3 SIL1 BIN1 SFPQ RGCC HAGH VOPP1 E2F8 GSE1 LIMS1 SLC5A8 SLC17A5 VEGFD EHBP1 ECT2 CTSB GUCY1A2 OGDH EVPL SMARCAD1 PALS1 COL4A5 MC5R TLE5 CLDN3 KPNA2 BCL7B FGF12 SNRNP200 MRNIP GSN NUP58 AKAP13 SLC36A1 ITGB4 PTP4A3 NDOR1 KIF15 ERLIN1 CPA2 PPP2R1A SULT1B1 NHERF4 RNF11 ADGRF5 LAMB2 FKBP5 EEIG1 DTL LTF SNAI2 GFPT2 A2M FOXP2 ZDHHC5 PNN NUDT5 ORC6 HERC2 HBE1 ABI3 TMBIM1 VDR BRD2 MAD2L1 CRIM1 TUFT1 PPP1R13B KNTC1 SERTAD2 SPINK5 TOR4A DCLRE1A WNT6 PPP1R17 CDH1 HS2ST1 SLC35B4 MCM6 GALK1 C1orf115 SQSTM1 LY6E DAG1 CKAP2 SGCE TCIM IPO8 FMO3 BSDC1 CEBPB LSM6 MGLL RTN1 TUBD1 NPM3 SLC22A23 NAF1 EMP1 GPR87 SLC6A6 CDCA3 NET1 MYO10 MDK SH3GL1 MCPH1 RALGDS FKBP8 NCOA1 TUBA1A DCK ALDH1A3 BORA BAP1 NBL1 PON2 PTP4A1 TOX3 SH3BP4 ITGA6 ENOX1 HPGD CUL5 GPR137B FSTL1 CYCS LDB2 MOXD1 AGR2 HOXA3 CHPF2 AHCYL1 PPDPFL SMPD1 CES1 CSAD HSPD1 ATP13A3 SCIN RGS4 FAM20C ASAP1 TMEM45B SH3GL3 TMEM132C GUCY1A1 BMP4 EP300 ARHGAP11A RAB34 CSRNP1 PPP6R3 COLEC12 RFLNB PSMC3IP SVEP1 TRIP13 ATIC MYCN EXOSC5 SEPHS1 BCL11A CTSS EPHX2 NACA TRPC4AP POF1B CAVIN1 PARVA EMP2 PRPF31 BANF1 COL17A1 DPH6 HEPH HEG1 TERB1 CREG1 SHISA2 ASS1 RASSF1 MYC GSTA1 MTO1 KRT3 SLC4A2 GLA NGEF KDM2B VNN2 CLASP2 SIDT2 TRIM3 SLC12A1 GJB6 TLL1 IL17RC CENPP CSDE1 S100A11 CENPL LXN AP1S1 GAB1 RAMP2 KANK3 ARSJ CMBL YRDC PDK4 ANXA1 PIK3R1 SHC1 MASP2 PPIP5K2 RNASEK GATA1 NUF2 FGFBP1 DHCR7 FBXW7 TFPI2 FIBIN CLTB BUB1B SRGN COL12A1 PLAC8 KLF2 RPS6KB2 HELT BRI3BP CCNYL1 BRINP3 ARNT CIP2A SACK1D RHAG SLC5A9 AURKA RBM14 FNBP4 FBXO32 FRRS1L FILIP1L GRHL3 TAGLN ESCO2 SLC31A1 BCAS1 ADGRL3 FOLR1 TMEM51 FGFR3 SGK1 TSPAN1 ANK2 CDK19 RNASE4 MTCL1 DNAAF5 HNRNPH3 CST7 SOD3 AGRN MTIF2 PTGDS SCNN1B LAD1 SEMA3D PARP14 SF3B3 NELL2 PODXL IPMK MSX1 GUCY2C KRTAP13-2 TNFSF10 ADAMTS19 MARCKS TNFRSF19 ARAP2 SEMA3C TERF1 COX11 HNRNPK CLEC3B FGFR2 ACTL6A NR1H3 MAP1LC3A LSP1 SACS S100A4 SDC2 ARPC1B B2M THEM4 RIOX1 TIMP3 GUCA2B SREK1 CLIC2 KIF18A NT5C3B ATP11B TMT1A GNPAT VRK1 MYH1 CRIP2 TUBB3 DPY19L1 PEBP4 CNOT6 GPRC5A EGR1 CLEC2D KIF2C CLU AMOT TPD52L1 HEY1 METAP1 ATP6V0D1 CCNA2 FAM20A PRDM15 TTLL12 FNDC1 C1QTNF7 EPHA3 ARF5 GLUL KLF5 MGP CDC25B PLPP1 PTPRM ATAD3A GABRA5 CHIA CD74 PLBD2 TUBB2B NEFL SAT1 GNPTAB RPSA TM6SF1 MYLK BTG2 HSPG2 DNAJC14 CTSK HSPA2 TWIST1 SULT1C4 LHFPL5 YIF1B ST14 KNSTRN OGT TSC22D1 ST8SIA6 COL5A2 NAA30 SLC7A5 TOMM70 ADH1C WFDC1 SFR1 NATD1 PRPS2 IRF2 F10 STIP1 NAA50 FLII PPM1G SEMA6D ENC1 UNC5B OLFML2B RASL11A WSB2 PTGFR FIRRM MIS18A YPEL2 JAM2 TRIO FAAP24 PDCD4 TLR7 TMEM87A MCL1 UBTD1 ITGA1 PAPSS1 CCNB2 HEXIM1 GAS6 HAGHL PXDN NAPA TMOD4 CDKN1A POP4 MSL1 KAT2A GAS2 NOTCH2 TMEM184B GPX3 CABLES1 GCDH SLC25A1 ANO3 ELOVL6 OCLN KMT2C HBZ KIAA0319L EIF1AY JARID2 QPCTL USP48 TLN2 DCP2 KRT23 ARHGEF3 VAV3 KLF12 GSPT1 NRBP2 SLC31A2 FOXI1 UBL5 PDE3A MAPRE3 TBCK MAP2K2 PTPRR CITED2 TGM4 PECAM1 ZNF628 B4GALT6 PDZK1IP1 TMPRSS9 SLC16A2 WDR13 HSPH1 TCP11L2 BAK1 ARRDC2 RHCE HMGB2 NEURL1 ADGRL2 MMRN1 IWS1 GSTT1 EPCAM HNRNPA2B1 GATA5 GTF2H5 PRCP SOS1

Column: pone.0007856.s007.xls-Non_EC_297_unique_genes-Unnamed_2
Caption: found 297 unique transcripts in the Non-EC pool, including MDK, CALR and COL4A2 (Supplementary **table S4**)  Full list of putative human orthologs of CAM genes with non-endothelial specificity (>2-fold enrichment). This table contains 354 probe sets (297 unique genes) with significant changes during indicated period of development. The 2-fold enrichment indicates two times more transcripts found in the Non-EC-EST pool. Unique genes were identified using http://elegans.uky.edu/MA/progs/Compare.html.(0.08 MB XLS)  Click here for additional data file
Genes (293): SEMA3C EPS8L2 EXOSC5 SMPD1 TSPAN8 ANK2 ARFIP2 AGRN PRPF31 TMT1A TWIST1 FMO3 WFDC2 NT5C3B B4GALT6 RAD9A PPDPF GPR87 SFPQ KPNA2 TRIM3 FMN1 NR1H3 EPHX2 BLNK TLN1 FGFBP1 SRSF3 LMNB1 VDR EP300 TLR2 SACS TSPAN1 DUSP5 NOTCH2 CYP3A4 SNRPD3 EGR1 MUC5B BCL6 RHCE GPRC5A LIPG COL17A1 SLC4A2 GSTA1 PTGER3 SYTL2 SLC39A8 LSM6 VLDLR ABI3 ITGB4 PIEZO1 PALS1 DCP2 TLE5 CYCS GAB1 TAGLN PHYHIPL WDR13 PTPRR COX11 TERF1 VNN2 FBP1 F10 RELN KMT2C PPL CDCA3 LY6E AMOT DNAJC14 ST8SIA6 RASSF1 MDK ARNT FGF12 MAP2K2 TLN2 SLC7A5 VRK1 CLEC2D FZD1 OCLN APBB1IP CALR CCNG2 ARPC1B SACK1D GLUL SREK1 RASSF7 APCDD1 LAMA1 SLC17A5 SCAF4 ATP11B RSPO3 MMP3 BTG2 SLC31A2 LURAP1L NAPA CEBPD SELENOP SLC25A1 MAD2L1 SPRED2 GAS2 DNAJB2 ACTN4 EEIG1 STK39 SLC16A2 CENPO SOS1 EHBP1 CREG1 SVEP1 CEBPB B2M WBP4 ATP6V0D1 GOLPH3L TIMP3 SLC6A8 FIRRM F3 PHF12 PLEKHF2 SNAI2 RIOX2 EVL AKAP13 TUBB3 COL14A1 ATPAF1 PSMC3IP ARF5 CYP1A1 COL4A2 BANP FOXP2 KRT23 HERC2 TBC1D9 CTSD DOP1B GSTM4 H2BC21 ECT2 RNF11 C3 CDC25B ITGA3 CA3 SLC6A6 HMGB2 MRPS6 EML4 GALK1 TRIP13 JARID2 COL12A1 ADAMTS19 KLF5 NRBP2 SMO CKAP2 SF3B4 GSTT1 CMTM3 AUTS2 MARCKS GPX3 BUB1B AP1S1 SPINT1 CDH1 CLU ID3 HPGD PORCN GTF2H5 LMO7 TMEM229B GAS6 CDC7 UBALD1 TUBB2B TOMM70 CREM RIPK4 MSH6 FAAP24 YIF1B LAMB2 HEPH GFPT2 GSE1 TUFT1 RAPGEF5 GMFB KRT14 ACVR1 ADIRF AMT CD74 CNOT6 MYLK NEFL ACTL6A NCOA1 SSB BIN1 LSP1 ITGA1 CLASP2 CENPP AKR1B10 ELF3 TNIP1 HAGH ALCAM MAPKAPK2 AGR2 CES1 SEMA3D LAD1 MINDY1 TMEM51 PTGDS NUP50 LGALS3 CAMTA1 HLA-A CST7 ALDH1A3 S100A4 MSX1 PDZK1IP1 GCDH RPS6KB2 EPHB3 BAP1 BASP1 SDC2 RIN3 COTL1 GNG2 CDC45 FBLN1 FKBP8 GLA RNASE4 ST14 TRIT1 GGT1 RTN1 TPD52L1 NGEF HLA-DRB1 PITX2 CLTB LTF YRDC B4GALT2 CBFA2T3 TNFRSF19 RHAG SFRP1 PIK3R1 SGPL1 CA2 OLFM1 GUCY1A1 ATAD3A RABGAP1 ESCO2 BANF1 STIP1 EVPL RARRES1 NEBL CYBA DCLRE1A MXI1 WNT5A MTSS1

Column: pone.0007856.s006.xls-EC_178_unique_genes-Unnamed_2
Caption: signaling chain (MYCN, SNAI2). Arrows indicate genes enriched in endothelial cells (data from Supplementary **table S3**)  Full list of putative human orthologs of CAM genes with endothelial specificity (>2-fold enrichment). This table contains 205 probe sets (178 unique genes) with significant changes during indicated period of development. The 2-fold enrichment indicates two times more transcripts found in the EC-EST pool. 1: over expression in tumors; −1: under expression; 0: no regulation; AMB: ambiguous regulation (over and under expression found). Unique genes were identified using http://elegans.uky.edu/MA/progs/Compare.html.(0.06 MB XLS)  Click here for additional data file
Genes (178): COLEC12 ZDHHC9 TMBIM1 KIF20A ARHGEF3 TNFSF10 PPM1G TTLL12 OGDH COL4A5 BSDC1 MMRN1 HEXIM1 FLII PDE3A RBBP4 ATP13A4 ARSJ UXS1 ST6GAL1 UBTD1 MAL2 NUDT5 RNF10 JAM2 KANSL2 KNTC1 PARVA CCN1 MVP PTP4A1 COL5A2 ITGA6 SHC1 KIF18A TPP1 TCP11L2 PPP2R1A RBM14 SFR1 FSTL1 UGCG CCPG1 ELAPOR2 MGLL SZRD1 PTPRF GNPTAB S100A11 VWF ORC6 DTL PROCR PPIP5K2 GPR137B DPY19L1 SH3BP4 TSPAN7 WSB2 ADGRF5 IRF2 GTF2IRD1 IPO8 PREP SF3B3 BCLAF1 USP48 PROS1 IL17RC RGS4 ABCB8 CHD3 NFIA HS2ST1 FBXO32 C1orf115 ATP13A3 CENPL CLIC2 EXOC8 TM6SF1 TMEM106B MTIF2 METAP1 TLL1 MYO10 MYC ADH1C PTPN21 PLS3 ARHGAP11A IPMK HOXA3 MXD1 KMT5A AHCYL1 GSN TFPI2 CIP2A SPINK5 CRIM1 MAOA PTGS2 SEMA6D CDK19 FNBP4 TMEM87A HSD17B8 TCIM TTK MBD2 EXOSC3 TUBD1 PRCP SOX7 CAVIN1 PPP1R13B FLT4 WDR77 DHRS3 BRD2 PAPSS1 SMARCAD1 NUP58 LDB2 CAP1 EMP1 CUL1 TRPC4AP PRPS2 DNAAF5 RPL36 EFEMP1 DISP1 NET1 RAB33A PTPRM PARVB HSPG2 RIPOR1 IWS1 SULT1E1 CABLES1 PDCD4 KIF15 HSPD1 A2M TNNC1 VOPP1 ENC1 SULT1B1 NAA30 HEY1 TNS1 MTO1 KCTD10 LIMS1 PON2 ELOVL6 UBL5 KSR1 PHACTR4 KIF2C LIMA1 NAA50 CTSK PODXL EPAS1 ADGRL2 UNC5B PECAM1 MMP15 HSPH1 DCAF13 SHE SOX17 PXDN EIF4B
